Paper: PMC11253011
Gene lists read by software from the paper's tables and supplementary files (Rummagene). Names were converted to human gene symbols, whatever the organism studied; row order is not kept.

Column: pnas.2404210121.sapp.pdf-0-Gene_abbreviation
Genes (67): CSF3 CSF2 NGFR ANGPTL4 GDF15 KITLG FUT1 GDF6 LIF IL1B ICAM1 GDF7 HAT1 MMP2 IFNG ITGB1 KDR ANXA5 COL1A1 CD44 IL6 INS ERBB2 FGF10 PECAM1 BMP2 FZD9 IL10 NUDT6 GDF5 JAG1 BMP7 CASP3 PIGS POU5F1 MCAM PDGFRB ABCB1 ANPEP ITGA6 FGF2 CXCL12 HDAC1 ACTA2 IGF1 NOTCH1 ITGAV BDNF CTNNB1 THY1 NES GTF3A ENG ISLR BGLAP CD37 BMP4 HNF1A HGF FUT4 KAT2B EGF BMP6 ALCAM ITGAX NT5E PPARG

Column: pnas.2404210121.sapp.pdf-1-PTK2
Genes (20): PTPRC SOX2 SLC17A5 VWF TNF VCAM1 SOX9 WNT3A TGFB3 VEGFA ZFP42 TBX5 SMAD4 SMURF1 VIM TGFB1 RHOA RUNX2 TERT SMURF2
